Paper: PMC12001024
Gene lists read by software from the paper's tables and supplementary files (Rummagene). Names were converted to human gene symbols, whatever the organism studied; row order is not kept.

Column: RA-015-D5RA00647C-s001.pdf-0-S3
Genes (10): RPS21 RPS20 RPS5 RPS13 RPS15 RPS18 RPS19 RPS23 RPS16 RPS17
